Paper: PMC4050181
Gene lists read by software from the paper's tables and supplementary files (Rummagene). Names were converted to human gene symbols, whatever the organism studied; row order is not kept.

Column: mmc1.xls-Sheet1-Unnamed_0
Caption: Supplementary Table S1The expression of genes that are downregulated in QGY-SND1si-12 and QGY-SND1si-15 clones when compared to QGY-Consi clone determined by Affymetrix microarray. The genes showing a false discovery rate (q-value) as 0 are listed in this table. SND1 is represented in italics. The genes in bold are TGFβ downstream genes
Genes (115): ABCA8, ACAT2, ACTG2, ADGRG1, ADGRG2, ANXA3, ARG2, ARHGDIA, ASNS, ATP6V1A, BCHE, BCLAF1, BRCC3, C6orf62, CALML4, CCND2, CCT2, COMMD10, COQ7, CRISPLD2, CRYAB, CSRP2, DEPTOR, DNAJC12, EIF4B, ERG28, EZR, FCF1, FERMT2, FH, FOLR1, FOXF2, GALNT7, GPATCH2, GSTM3, HACD1, HMGCR, HMOX1, HNRNPH1, HSD17B6, IGFBP3, INSIG1, KCTD12, KDELR3, KLF6, KRT16, KRT17, LDLR, LGSN, LRRFIP1, MBNL1, MED21, MED6, MFAP5, MLF1, MLLT10, MPDU1, MPZL1, MSMO1, MT1E, MTAP, MYL9, MYLK3, NPR3, NR3C1, NSMCE4A, NTS, NUCKS1, NUPR1, OBSL1, OXTR, PDZK1, PEG10, PIP5K1B, PLAGL1, PLPBP, POLR2E, PRKAR2B, PRPF40A, PRUNE2, PSAT1, PTPN11, RAB30, RAB35, RANBP6, RBFOX2, RCHY1, RGS7, RHOBTB3, SAP18, SAP30, SCD, SCN1A, SDHC, SFRP1, SLC39A6, SLC6A6, SND1, SRSF10, SRSF3, TAGLN, TFAM, TMEM230, TMEM70, TNNC1, TNNT1, TOMM22, TPD52L1, TRAM1, TUBA1A, TYRP1, VAMP1, WDR1, WTAP, YIPF5
